Paper: PMC5552106
Gene lists read by software from the paper's tables and supplementary files (Rummagene). Names were converted to human gene symbols, whatever the organism studied; row order is not kept.

Column: main.nxml--Gene
Caption: and IFIH1 (Crow and Manel, 2015, Lee-Kirsch et al., 2015). These mutations, summarized in **Table 1**  Current identified single-gene mutations characterizing Type 1 interferonopathiesTREX1RNASEH2 A, RNASEH2 B, RNASEH2CSAMHD1ADARIFIH1TMEM173ACP5ISG15DDX58PSMB8
Genes (9): ACP5, ADAR, IFIH1, ISG15, PSMB8, RIGI, SAMHD1, STING1, TREX1
